Paper: PMC8842165
Gene lists read by software from the paper's tables and supplementary files (Rummagene). Names were converted to human gene symbols, whatever the organism studied; row order is not kept.

Column: MSB-18-e10629-s003.xlsx-wt-CFTR-Prey_Symbol
Caption: using in house bioinformatics software to assemble a preliminary list of putative interactors (Dataset **EV2**)  Dataset EV2  Click here for additional data file
Genes (238): AARSD1, ABCC11, ABHD16A, ABRAXAS1, ACCS, ACOT8, ACRV1, ACTRT1, ADCYAP1, ADRB3, AFMID, AK8, ALKBH7, ANGPT2, ANTXR2, APOC2, ARHGEF9, BACH1, BCL2L14, BCO1, BEND5, BHLHA15, BICDL2, C8orf33, C9orf43, CAMK1G, CAMKK1, CAMKV, CAP1, CATIP, CCDC110, CCDC146, CCDC167, CCDC197, CD68, CFAP47, CFHR5, CGB2, CGB5, CGB8, CGREF1, CHCHD10, CHMP2B, CHRFAM7A, CHRM4, CHRNA7, CHST14, CHST5, CLCNKB, CLEC12A, CLEC7A, COASY, COL21A1, COL23A1, COL9A1, CRABP1, CRACR2B, CREB3, CREB3L1, CUL1, CUTC, DACH2, DAZ3, DAZ4, DCK, DDRGK1, DDX19A, DDX19B, DDX20, DEF8, DEGS1, DHX30, DOCK10, DPP7, DQX1, DRG1, EEIG1, EFCAB11, EGLN3, ENPP5, EPHX1, EPO, ERICH5, FAAP100, FANCB, FASTKD2, FBXO11, FCGR3A, FGL2, FKBP6, FKBPL, FMOD, FNIP1, GC, GCKR, GCLM, GDAP2, GGA1, GINM1, GINS3, GLRX, GNAS, GSTO1, H3C3, HACL1, HHIPL2, HINT2, HK1, HMGCR, HOMER3, HSPA14, HSPD1, HTR1E, HTR5A, IGK, IKZF2, IL12RB1, IMMP2L, INHBA, IQUB, KATNAL1, KLHL18, KLK14, KPNA5, KRT13, KRT31, KRTAP26-1, LIAS, LRFN4, LRRC37B, LRRC57, LSP1, LUM, MAGEC3, MAP3K19, MAP4, MCCC2, METTL14, METTL2A, MGAT5B, MIER2, MORC2, MORN3, MPI, MREG, MRPS27, MTFR2, MYEOV, MYLK2, MYOG, NCCRP1, NECAB2, NOP53, NRIP3, NRM, OLFM4, OPTN, P2RY6, PARS2, PBXIP1, PDS5B, PEX16, PGAP2, PNP, POGLUT3, PPP1R21, PRAF2, PRDM1, PSMD4, PTDSS1, PTTG1, PVRIG, PWP2, PYGB, R3HCC1L, RASL10B, RGS13, SAMD3, SAMD4B, SDHA, SEC22C, SEMA3E, SERAC1, SH3BP4, SHC1, SLC10A6, SLC26A11, SLC35B4, SLC44A5, SLC7A10, SLC9B1, SLITRK2, SMYD1, SNRPN, SORBS3, SPATS2L, SPSB3, SRGAP1, ST6GALNAC1, STAP2, STK26, TANK, TASL, TCTN3, TFEB, TFF2, TGFB1, TLCD4, TM2D3, TNFSF10, TOR1B, TRMT1, TSC22D1, TTR, UNC119, UNC93B1, USP10, VAC14, VAMP4, VAPA, VAPB, VASN, VAV1, VEPH1, VPS28, VPS4A, VPS4B, WARS1, WWP2, XAGE3, XKR8, YTHDF1, ZBED2, ZFYVE26, ZNF213, ZNF22, ZNF69, ZP1

Column: MSB-18-e10629-s003.xlsx-F508del-CFTR-Prey_Symbol
Caption: using in house bioinformatics software to assemble a preliminary list of putative interactors (Dataset **EV2**)  Dataset EV2  Click here for additional data file
Genes (292): A4GALT, ABRAXAS1, ACOT8, ACTRT1, ADAMTS1, ADAT1, AGBL4, AGO3, AHCYL1, AKR7A3, ALDOC, ALKBH7, ANKRD49, ANKS3, ARFGAP3, ARHGAP8, ARHGEF9, ARMC9, ASIC4, ASPDH, ATOSB, BCAP31, BCAS1, BCL2L14, BCO1, BDH2, C19orf38, C1orf162, C7, C9orf43, CAB39L, CABCOCO1, CALHM5, CALM2, CAMK1G, CAP1, CAPZB, CASP1, CASQ2, CATIP, CBR4, CCDC66, CCDC9, CD22, CD68, CEP55, CHST14, CIMIP5, CLEC10A, CLIC1, CLN8, COASY, COPG1, COX18, CREB3, CSGALNACT2, CSHL1, CWC22, CYB561D1, CYP4F12, DARS2, DDX19A, DDX19B, DEFB119, DEGS1, DIMT1, DLX6, DNAJB14, DNAJC1, DOK1, DPF3, DSTN, DUSP7, EDF1, EFCAB11, EIF4E3, EMG1, ENPP5, ERCC6L, EREG, ERMAP, ETFA, EVL, FAAP100, FABP2, FAM222A, FAM9C, FCHO1, FFAR4, FGD5, FGL2, FHL2, FKBP6, FKBP7, FNTA, GABRG2, GADD45B, GAREM1, GC, GIMAP4, GLRX, GNAZ, GNB2, GNS, GPX1, GSDME, GSTO1, GSTT2, GSTT2B, GTF2F1, HAUS4, HDDC3, HEYL, HINT2, HMGCR, HMMR, HNMT, HSD17B2, HSPD1, HTATIP2, IL13, IL36A, IMMP2L, INIP, INTU, IQUB, ISOC1, ITM2C, JADE1, KATNAL2, KIF12, KLHDC7B, LCMT1, LGALS14, LGALS2, LGALS9, LMBR1L, LMX1B, LPCAT4, LRRIQ1, LSP1, LURAP1L, MAGEB2, MAN1A1, MAP4, MC3R, MCPH1, MED11, MEIOB, MELTF, METTL2A, MGAT5B, MGP, MIER2, MORC2, MOS, MSH4, MTMR14, MTRES1, MYADM, NAA10, NECAB2, NEU4, NFAM1, NFIL3, NHLH2, NIT2, NOD1, NRM, NUDT1, OR5M8, OSTM1, OTC, OTUD6A, PARS2, PBDC1, PBX3, PBX4, PBXIP1, PCP4L1, PDHA1, PDIA3, PIGK, PIK3R5, PISD, PLEKHB2, PNMA1, POGLUT3, POLE, POLR1F, POU5F1, PRDM1, PRDM4, PROKR1, PRR5-ARHGAP8, PTCD1, PTDSS1, PVRIG, PWP2, PYGB, PYROXD1, R3HCC1L, RAB1B, RBM14, RDH12, RDH13, RFWD3, RHBDD1, RND3, RNF139, RPS6KB2, RRS1, SAXO4, SCAMP1, SCN2B, SDR9C7, SERPINA3, SERPINA4, SERPINB10, SERPIND1, SERPING1, SLC10A1, SLC14A1, SLC33A1, SLC38A7, SLC44A5, SLC7A10, SLITRK2, SMARCD1, SMIM21, SMYD3, SNRPN, SOFU1, SOX15, SPATA6L, SPEF1, SRP68, ST3GAL4, ST6GALNAC1, STAU1, STIMATE, STRADA, SYNE4, SYT12, TAFA3, TBP, TFF2, TFG, TFR2, TGFB1, TGS1, THAP11, TIMD4, TK1, TLR3, TMEM237, TMEM40, TMPRSS6, TONSL, TRAFD1, TRIM16, TRIM27, TRIM32, TRIM5, TSC22D1, TXNRD2, ULK3, UNC119, UNC45B, UPK3B, USP10, USP26, USP28, VAC14, VASN, VDAC2, VEGFA, VTI1B, WARS1, WDR5B, WWP2, XKR8, ZC2HC1B, ZDHHC15, ZFP57, ZFYVE26, ZGRF1, ZNF112, ZNF462, ZNF770, ZP1, ZUP1

Column: MSB-18-e10629-s010.xlsx-siRNA_Trafficking-Gene_symbol
Caption: an mCherry‐Flag‐CFTR traffic reporter expressed in CF bronchial epithelial (CFBE) cells were assessed (Dataset **EV7**)  Dataset EV7  Click here for additional data file
Genes (205): ACCS, ACOT8, ADAMTS1, ADAT1, ADCYAP1, ADRB3, AHCYL1, AK8, AKR7A3, ALKBH7, ANKS3, ANTXR2, ARFGAP3, ARHGEF9, ARMC9, ASIC4, ASPDH, BICDL2, C1orf162, C7, C8orf33, C9orf43, CAMKV, CAP1, CAPZB, CCDC110, CCDC146, CCDC66, CCDC9, CEP55, CFAP47, CFHR5, CGB5, CHRM4, CHRNA7, CHST14, CHST5, CLCNKB, CLEC12A, COL9A1, COX18, CRABP1, CREB3L1, CSHL1, CWC22, CYB561D1, DARS2, DDRGK1, DDX19A, DDX20, DEGS1, DHX30, DNAJB14, DNAJC1, DOCK10, DPF3, DPP7, DRG1, DUSP7, EDF1, EFCAB11, EMG1, ENPP5, EPHX1, EPO, ERICH5, ERMAP, ETFA, EVL, FAAP100, FANCB, FCGR3A, FGD5, FGL2, FKBP6, FNIP1, GGA1, GIMAP4, GINM1, GNAZ, GNB2, GSDME, GSTT2B, GTF2F1, HEYL, HINT2, HK1, HMMR, HOMER3, HSD17B2, HSPD1, HTR5A, IKZF2, IL13, IQUB, ISOC1, KIF12, KLHL18, KLK14, KRT13, LGALS14, LGALS2, LMX1B, LPCAT4, LRFN4, LRRC57, LSP1, MAP3K19, MC3R, MCPH1, MIER2, MORN3, MOS, MREG, MSH4, MTMR14, MYLK2, NFAM1, NIT2, NOP53, NRIP3, OR5M8, OSTM1, PBDC1, PDHA1, PDIA3, PGAP2, PIK3R5, PNMA1, POLR1F, POU5F1, PRAF2, PRDM4, PTTG1, PVRIG, PWP2, PYROXD1, RBM14, RDH13, RFWD3, SAMD3, SAXO4, SCAMP1, SCN2B, SDHA, SDR9C7, SEC22C, SEMA3E, SERAC1, SERPIND1, SH3BP4, SHC1, SLC10A1, SLC14A1, SLC26A11, SLC33A1, SLC38A7, SLC9B1, SMARCD1, SMIM21, SOX15, SPATA6L, SRP68, ST6GALNAC1, STAU1, STK26, STRADA, TASL, TFEB, TFF2, TFG, TGFB1, TK1, TMEM237, TMEM40, TNFSF10, TRAFD1, TRIM5, TSC22D1, TTR, TXNRD2, ULK3, UNC119, UNC93B1, USP10, USP26, USP28, VAPA, VDAC2, VEPH1, VPS4A, VPS4B, VTI1B, WDR5B, XAGE3, YTHDF1, ZBED2, ZC2HC1B, ZFYVE26, ZNF213, ZNF22, ZNF462, ZNF69, ZNF770, ZUP1

Column: MSB-18-e10629-s012.xlsx-Frequent_Fliers-Prey_Symbol
Caption: Dataset EV3  Click here for additional data file
Genes (47): ABHD16A, ACTRT1, ANGPT2, BCAP31, BCL2L14, BCO1, CAMK1G, CATIP, CLN8, CREB3, CSGALNACT2, DCK, DDX19B, DIMT1, DOK1, FFAR4, FKBPL, GC, GLRX, GNS, H3C3, HMGCR, HTR1E, IMMP2L, KATNAL2, LRRIQ1, MAP4, MORC2, NECAB2, NRM, PARS2, PBXIP1, PEX16, PIGK, PTDSS1, PYGB, R3HCC1L, RAB1B, RHBDD1, SPATS2L, SRGAP1, ST3GAL4, TANK, TM2D3, VAC14, WARS1, ZP1

Column: MSB-18-e10629-s006.xlsx-Co-IP_From_Interactome-Unnamed_0
Caption: on a selected subset of 30 CFTR‐interacting proteins identified from the MaMTH‐HTS pipeline (Table **EV2**)  Table EV2  Click here for additional data file
Genes (29): AKR7A3, ARFGAP3, CAPZB, CCDC9, CHRFAM7A, CRABP1, CSHL1, DDRGK1, DDX19A, ERICH5, FGL2, FKBP6, GSTT2B, KLHL18, LRFN4, LRRC57, PBDC1, PRAF2, SAXO4, SERAC1, ST6GALNAC1, TFG, TMEM40, TRAFD1, USP26, VAPA, VTI1B, XAGE3, ZNF22

Column: MSB-18-e10629-s002.xlsx-siRNAs_traffic_screen-Unnamed_0
Caption: as determined using the rank product method (Breitling et al, 2004) (Datasets EV2 and **EV3**)  Table EV3  Click here for additional data file
Genes (208): ACCS, ACOT8, ADAMTS1, ADAT1, ADCYAP1, ADRB3, AHCYL1, AK8, AKR7A3, ALKBH7, ANKS3, ANTXR2, ARFGAP3, ARHGEF9, ARMC9, ASIC4, ASPDH, BICDL2, C1orf162, C7, C8orf33, C9orf43, CAMKV, CAP1, CAPZB, CCDC110, CCDC146, CCDC66, CCDC9, CEP55, CFAP47, CFHR5, CFTR, CHRM4, CHRNA7, CHST14, CHST5, CLCNKB, CLEC12A, COL9A1, COPB1, COPZ1, COX18, CRABP1, CREB3L1, CSHL1, CWC22, CYB561D1, DARS2, DDRGK1, DDX19A, DDX20, DEGS1, DHX30, DNAJB14, DNAJC1, DOCK10, DPF3, DPP7, DRG1, DUSP7, EDF1, EFCAB11, EMG1, ENPP5, EPHX1, EPO, ERICH5, ERMAP, ETFA, EVL, FAAP100, FANCB, FCGR3A, FGD5, FGL2, FKBP6, FNIP1, GGA1, GIMAP4, GINM1, GNAZ, GNB2, GSDME, GSTT2B, GTF2F1, HEYL, HINT2, HK1, HMMR, HOMER3, HSD17B2, HSPD1, HTR5A, IKZF2, IL13, INCENP, IQUB, ISOC1, KIF12, KLHL18, KLK14, KRT13, LGALS14, LGALS2, LMX1B, LPCAT4, LRFN4, LRRC57, LSP1, MAP3K19, MC3R, MCPH1, MIER2, MORN3, MOS, MREG, MSH4, MTMR14, MYLK2, NFAM1, NIT2, NOP53, NRIP3, OR5M8, OSTM1, PBDC1, PDHA1, PDIA3, PGAP2, PIK3R5, PNMA1, POLR1F, POU5F1, PRAF2, PRDM4, PTTG1, PVRIG, PWP2, PYROXD1, RBM14, RDH13, RFWD3, SAMD3, SAXO4, SCAMP1, SCN2B, SDHA, SDR9C7, SEC22C, SEMA3E, SERAC1, SERPIND1, SH3BP4, SHC1, SLC10A1, SLC14A1, SLC26A11, SLC33A1, SLC38A7, SLC9B1, SMARCD1, SMIM21, SOX15, SPATA6L, SRP68, ST6GALNAC1, STAU1, STK26, STRADA, TASL, TFEB, TFF2, TFG, TGFB1, TK1, TMEM237, TMEM40, TNFSF10, TRAFD1, TRIM5, TSC22D1, TTR, TXNRD2, ULK3, UNC119, UNC93B1, USP10, USP26, USP28, VAPA, VDAC2, VEPH1, VPS4A, VPS4B, VTI1B, WDR5B, XAGE3, YTHDF1, ZBED2, ZC2HC1B, ZFYVE26, ZNF213, ZNF22, ZNF462, ZNF69, ZNF770, ZUP1

Column: MSB-18-e10629-s011.xlsx-MaMTH_Luciferase_Assay-Prey_Symbol
Caption: a statistically significant luminescence signal (with respect to background) in our original MaMTH (Dataset **EV5**)  Dataset EV5  Click here for additional data file
Genes (225): AARSD1, ABRAXAS1, ACCS, ACOT8, ADAMTS1, ADAT1, ADCYAP1, ADRB3, AHCYL1, AK8, AKR7A3, ALKBH7, ANKS3, ANTXR2, ARFGAP3, ARHGAP8, ARHGEF9, ARMC9, ASIC4, ASPDH, BICDL2, C1orf162, C7, C8orf33, C9orf43, CABCOCO1, CALHM5, CAMKV, CAP1, CAPZB, CCDC110, CCDC146, CCDC66, CCDC9, CEP55, CFAP47, CFHR5, CGB5, CGB8, CHCHD10, CHRFAM7A, CHRM4, CHRNA7, CHST14, CHST5, CLCNKB, CLEC12A, COL9A1, COX18, CRABP1, CREB3L1, CSHL1, CWC22, CYB561D1, DARS2, DDRGK1, DDX19A, DDX20, DEGS1, DHX30, DNAJB14, DNAJC1, DOCK10, DPF3, DPP7, DRG1, DUSP7, EDF1, EFCAB11, EMG1, ENPP5, EPHX1, EPO, ERICH5, ERMAP, ETFA, EVL, FAAP100, FAM222A, FANCB, FBXO11, FCGR3A, FGD5, FGL2, FKBP6, FNIP1, GGA1, GIMAP4, GINM1, GNAZ, GNB2, GSDME, GSTT2B, GTF2F1, HAUS4, HEYL, HINT2, HK1, HMMR, HOMER3, HSD17B2, HSPD1, HTR5A, IGK, IKZF2, IL13, IQUB, ISOC1, KIF12, KLHL18, KLK14, KRT13, LGALS14, LGALS2, LMX1B, LPCAT4, LRFN4, LRRC57, LSP1, LURAP1L, MAP3K19, MC3R, MCPH1, MIER2, MORN3, MOS, MREG, MSH4, MTMR14, MYLK2, NFAM1, NIT2, NOP53, NRIP3, OR5M8, OSTM1, PBDC1, PDHA1, PDIA3, PGAP2, PIK3R5, PISD, PNMA1, POLR1F, POU5F1, PRAF2, PRDM4, PTTG1, PVRIG, PWP2, PYROXD1, RBM14, RDH13, RFWD3, SAMD3, SAXO4, SCAMP1, SCN2B, SDHA, SDR9C7, SEC22C, SEMA3E, SERAC1, SERPIND1, SH3BP4, SHC1, SLC10A1, SLC14A1, SLC26A11, SLC33A1, SLC38A7, SLC44A5, SLC7A10, SLC9B1, SMARCD1, SMIM21, SNRPN, SOX15, SPATA6L, SRP68, ST6GALNAC1, STAU1, STK26, STRADA, SYNE4, TASL, TFEB, TFF2, TFG, TGFB1, TK1, TMEM237, TMEM40, TNFSF10, TRAFD1, TRIM5, TSC22D1, TTR, TXNRD2, ULK3, UNC119, UNC93B1, USP10, USP26, USP28, VAPA, VDAC2, VEPH1, VPS4A, VPS4B, VTI1B, WDR5B, WWP2, XAGE3, YTHDF1, ZBED2, ZC2HC1B, ZFYVE26, ZGRF1, ZNF213, ZNF22, ZNF462, ZNF69, ZNF770, ZUP1

Column: MSB-18-e10629-s009.xlsx-Data-Partner_symbol
Caption: al, 2019 is provided in Fig 2 (with additional annotation details provided in Dataset **EV4**)  Dataset EV4  Click here for additional data file
Genes (1616): A2M, A4GALT, AARS2, AARSD1, ABCA1, ABCA12, ABCA13, ABCA5, ABCA7, ABCB1, ABCB10, ABCB11, ABCB4, ABCB5, ABCB7, ABCB8, ABCB9, ABCC1, ABCC10, ABCC11, ABCC12, ABCC2, ABCC3, ABCC4, ABCC5, ABCC8, ABCC9, ABCD3, ABCD4, ABCG1, ABCG2, ABCG4, ABCG5, ABCG8, ABRAXAS1, ACADVL, ACCS, ACLY, ACOT7, ACOT8, ACOT9, ACP1, ACRV1, ACSL3, ACSL4, ACTA1, ACTB, ACTBL2, ACTG1, ACTN1, ACTN2, ACTN3, ACTN4, ACTR1A, ACTR2, ACTR3, ACTR3B, ADAM17, ADAMTS1, ADAR, ADAT1, ADCY8, ADCYAP1, ADRB1, ADRB2, ADRB3, ADRM1, ADSL, AFG2A, AFMID, AGBL4, AGK, AGO3, AHCY, AHCYL1, AHNAK, AHSA1, AIFM1, AIMP1, AIMP2, AK1, AK8, AKAP12, AKAP6, AKR1B1, AKR7A3, AKT1, ALDH1B1, ALDOA, ALDOC, ALG1, ALKBH7, ALOX12B, ALPP, ALS2CL, ALYREF, AMFR, ANKRD13A, ANKRD49, ANKS3, ANO1, ANTXR2, ANXA1, ANXA2, ANXA3, ANXA5, ANXA8L1, AP1B1, APC, APMAP, APOA2, APOC2, ARCN1, ARF4, ARF5, ARFGAP3, ARHGAP8, ARHGEF9, ARL1, ARL6IP4, ARMC9, ARPC1A, ARPC1B, ARPC2, ARPC3, ARPC4, ARPC5L, ARRB1, ARRB2, ASIC3, ASIC4, ASPDH, ASZ1, ATAD3A, ATOSB, ATP2A1, ATP2A2, ATP2A3, ATP2B1, ATP2B4, ATP5F1A, ATP5F1B, ATP5F1C, ATP5MF, ATP5MG, ATP5PD, ATP5PO, ATP6V1A, ATXN10, ATXN2L, AUP1, B2M, B3GNT9, BACH1, BAG1, BAG2, BAG3, BAG4, BCAP31, BCAS1, BCLAF1, BCR, BDH2, BECN1, BEND5, BHLHA15, BICDL2, BIN1, BIN3, BLMH, BLVRA, BSG, C19orf38, C1QBP, C1orf162, C1orf35, C3, C7, C8orf33, C9orf43, CA2, CAB39L, CABCOCO1, CAD, CALD1, CALHM3, CALHM5, CALM2, CALM3, CALML3, CALML5, CALR, CALU, CAMKK1, CAMKV, CAND1, CANX, CAP1, CAPN2, CAPNS1, CAPRIN1, CAPZA1, CAPZA2, CAPZB, CASP1, CASP14, CASP3, CASQ2, CAST, CAT, CAV1, CAVIN1, CBL, CBR1, CBR4, CCAR2, CCDC110, CCDC146, CCDC167, CCDC197, CCDC51, CCDC62, CCDC66, CCDC68, CCDC80, CCDC9, CCN1, CCT2, CCT3, CCT4, CCT5, CCT6A, CCT7, CCT8, CD22, CD3D, CD55, CD59, CD68, CDC37, CDC42, CDCP1, CDH1, CDH13, CDH3, CDK1, CDKN1B, CELSR3, CEP170, CEP55, CFAP47, CFHR5, CFL1, CFTR, CGB2, CGB5, CGB8, CGREF1, CHCHD10, CHMP2B, CHP1, CHRFAM7A, CHRM4, CHRNA7, CHST14, CHST5, CHTOP, CHUK, CIMIP5, CIP2A, CKMT1B, CLCA1, CLCN3, CLCNKB, CLEC10A, CLEC12A, CLEC7A, CLIC1, CLINT1, CLPTM1, CLTA, CLTC, CLTCL1, CMPK1, CNBP, CNN2, CNN3, CNOT12, COASY, COG6, COL21A1, COL23A1, COL9A1, COMMD1, COPA, COPB1, COPB2, COPE, COPG1, COPG2, COPS5, CORO1B, CORO1C, COX18, CPNE1, CRABP1, CRACR2B, CREB3L1, CSE1L, CSHL1, CSNK2A1, CSNK2A2, CSRP1, CSRP2, CSTA, CSTB, CTBP2, CTCF, CTNNA1, CTNNB1, CTNND1, CTPS1, CTPS2, CTSD, CTTN, CTTNBP2, CUL1, CUL2, CUTC, CWC22, CXCL8, CYB561D1, CYP4F12, CYSRT1, DAAM1, DAB2, DACH2, DAP3, DARS1, DARS2, DAZ3, DAZ4, DAZAP1, DBN1, DBNL, DCLK1, DCTN1, DCTN2, DCTN4, DCTPP1, DDB1, DDOST, DDRGK1, DDX1, DDX19A, DDX20, DDX21, DDX3X, DDX5, DEF8, DEFB119, DEGS1, DEK, DERL1, DERL2, DERL3, DES, DHX30, DHX9, DLST, DLX6, DNAJA1, DNAJA2, DNAJA3, DNAJA4, DNAJB1, DNAJB12, DNAJB13, DNAJB14, DNAJB2, DNAJB4, DNAJB6, DNAJC1, DNAJC5, DNM2, DNPEP, DOCK10, DOCK7, DPF3, DPM1, DPP7, DQX1, DRG1, DSC1, DSG1, DSG2, DSP, DST, DSTN, DTL, DUSP7, DYM, DYNC1H1, DYNC1LI2, DYNLL1, EBNA1BP2, EBP, ECHS1, ECI2, EDF1, EEA1, EEF1A2, EEF1B2, EEF1G, EEF2, EEIG1, EFCAB11, EGFR, EGLN3, EHD1, EIF2B4, EIF3A, EIF3E, EIF3F, EIF3H, EIF3I, EIF3K, EIF3L, EIF3M, EIF4E3, EIF5A, EIF6, ELOB, ELOC, EMC2, EMD, EMG1, ENO1, ENPP5, EPCAM, EPHX1, EPO, EPPK1, EPRS1, EPS8, EPS8L2, ERAP1, ERBB2, ERBIN, ERCC6L, EREG, ERH, ERICH5, ERLIN1, ERLIN2, ERMAP, ESYT1, ESYT2, ETFA, EVL, EXO1, EXOC4, EXOC7, EXOC8, EXOSC6, EZR, F3, FAAP100, FABP2, FABP5, FAF2, FAM120A, FAM222A, FAM9C, FANCB, FAR1, FARSA, FASN, FASTKD2, FAT1, FBL, FBXO11, FBXO21, FBXO22, FCGR3A, FCHO1, FGD5, FGL2, FHL1, FHL2, FKBP6, FKBP7, FKBP8, FLG2, FLII, FLNA, FLNB, FLNC, FLOT1, FLOT2, FMOD, FN1, FNIP1, FNTA, FOXA2, FSCN1, FTH1, GABRG2, GADD45B, GALK1, GANAB, GAPDH, GAREM1, GARS1, GBP1, GCDH, GCKR, GCLM, GDAP2, GDI1, GDI2, GFPT1, GGA1, GGA2, GGCT, GIMAP4, GINM1, GINS3, GLO1, GMPPA, GNA11, GNAI2, GNAS, GNAZ, GNB1, GNB2, GNG12, GOLGA3, GOPC, GORASP2, GOT2, GPI, GPRC5A, GPX1, GRB2, GRID2, GRN, GRPEL1, GSDMA, GSDME, GSN, GSTM3, GSTO1, GSTP1, GSTT2, GSTT2B, GSTZ1, GTF2F1, GUCA2A, GUCY2C, H1-10, H1-5, H4C3, HACD2, HACD3, HACL1, HADHB, HAUS4, HAX1, HCLS1, HDAC2, HDAC6, HDDC3, HERPUD1, HEYL, HHIPL2, HIF1A, HINT1, HINT2, HK1, HLA-E, HLA-F, HMGB1, HMGB2, HMMR, HNMT, HNRNPA1, HNRNPA2B1, HNRNPC, HNRNPDL, HNRNPF, HNRNPH1, HNRNPK, HNRNPL, HNRNPM, HNRNPU, HNRNPUL1, HOMER3, HPRT1, HPX, HRNR, HSD17B12, HSD17B2, HSD17B4, HSF1, HSP90AA1, HSP90AB1, HSP90B1, HSPA14, HSPA1A, HSPA1B, HSPA1L, HSPA2, HSPA4, HSPA4L, HSPA5, HSPA6, HSPA8, HSPA9, HSPB1, HSPB2, HSPBP1, HSPD1, HSPE1, HSPH1, HTATIP2, HTR2B, HTR5A, HUWE1, HYOU1, IARS1, ICAM1, IDH2, IDH3A, IDH3B, IGF2BP2, IGF2BP3, IGK, IGLL5, IKBKB, IKBKE, IKBKG, IKZF2, IL12RB1, IL13, IL1R2, IL1RAPL1, IL36A, ILF3, IMMT, IMPDH2, INHBA, INIP, INTU, IPO11, IPO13, IPO4, IPO5, IPO7, IPO8, IPO9, IQGAP1, IQGAP3, IQUB, IRS4, ISG15, ISOC1, ISYNA1, ITCH, ITGA2, ITGA3, ITGB1, ITGB4, ITIH2, ITM2C, ITPRID2, JADE1, JAK1, JKAMP, JUP, KATNAL1, KCNJ1, KCNN4, KDELR1, KDELR2, KHSRP, KIF12, KIF3A, KIF5B, KIF5C, KLHDC10, KLHDC7B, KLHL18, KLHL22, KLHL26, KLK14, KPLCE, KPNA1, KPNA2, KPNA3, KPNA5, KPNA6, KPNB1, KPRP, KRAS, KRT10, KRT13, KRT17, KRT18, KRT23, KRT31, KRT33A, KRT7, KRT72, KRT8, KRT80, KRT9, KRTAP26-1, LAMA5, LAMB3, LAMP1, LANCL1, LCMT1, LCP1, LDHA, LDHAL6A, LDHB, LDLR, LGALS1, LGALS14, LGALS2, LGALS3, LGALS3BP, LGALS4, LGALS9, LIAS, LIMA1, LIMCH1, LIN7C, LMAN2, LMBR1L, LMNA, LMNB1, LMNB2, LMO7, LMX1B, LPAR2, LPCAT1, LPCAT4, LRBA, LRFN4, LRPPRC, LRRC37B, LRRC57, LRRFIP2, LSP1, LTF, LTN1, LUC7L2, LUM, LURAP1L, LYN, MAGEB2, MAGEC3, MAN1A1, MAP1B, MAP3K1, MAP3K14, MAP3K19, MAP3K3, MAP3K7, MAPK1, MARCHF2, MARCKS, MARCKSL1, MARS1, MAT2A, MC1R, MC3R, MCCC2, MCM2, MCM4, MCM5, MCM6, MCM7, MCPH1, MDH2, MDN1, MED11, MED12, MEIOB, MELTF, MEN1, MEST, METTL14, METTL2A, MGAT5B, MGP, MIER2, MIF, MMS19, MOB4, MORN3, MOS, MOV10, MPI, MPRIP, MREG, MRI1, MRPL11, MRPL41, MRPS27, MRPS30, MRPS7, MS4A5, MSH2, MSH4, MSN, MTFR2, MTG2, MTHFD1, MTMR14, MTOR, MTPN, MTRES1, MUC13, MUC2, MVP, MX1, MX2, MYADM, MYBBP1A, MYEOV, MYH1, MYH10, MYH11, MYH13, MYH14, MYH2, MYH3, MYH4, MYH6, MYH7, MYH7B, MYH8, MYH9, MYL12A, MYL12B, MYL6, MYL6B, MYL9, MYLK2, MYO18A, MYO1A, MYO1B, MYO1C, MYO1D, MYO1E, MYO1G, MYO5A, MYO5B, MYO5C, MYO6, MYOF, MYOG, NAA10, NAA50, NAMPT, NAP1L1, NCAPD2, NCAPG, NCAPH, NCBP1, NCBP2, NCCRP1, NCEH1, NDRG1, NDUFA9, NDUFS1, NEDD4, NEDD4L, NEU4, NFAM1, NFIL3, NFKB1, NFKB2, NHERF1, NHERF2, NHERF4, NHLH2, NHS, NIBAN2, NIT2, NME1, NMRAL1, NOD1, NONO, NOP53, NPEPPS, NPM1, NRIP3, NSUN2, NT5E, NTPCR, NUCLEOLIN, NUDC, NUDT1, NUP188, NUP210, NUP62, OGDH, OLFM4, OPTN, OR5M8, OSTM1, OTC, OTUB1, OTUD6A, OTULIN, P2RY6, P4HA1, P4HB, PABPC1, PABPC1L, PABPC3, PABPC4, PABPC5, PALLD, PARK7, PARP4, PAWR, PBDC1, PBX3, PBX4, PCBP1, PCBP2, PCBP3, PCDHB8, PCF11, PCMT1, PCNA, PCP4L1, PDCD2L, PDCD6, PDHA1, PDIA3, PDIA4, PDIA6, PDLIM5, PDLIM7, PDPK1, PDS5B, PDXDC1, PDXK, PDZK1, PEX19, PFDN2, PFKL, PFKP, PFN1, PGAM1, PGAM2, PGAM4, PGAP2, PGK1, PGRMC1, PGRMC2, PHB1, PHB2, PHGDH, PIK3R5, PISD, PJA2, PKD1, PKM, PKP2, PKP3, PLCD3, PLD2, PLD3, PLEC, PLEKHA6, PLEKHB2, PLEKHG3, PLS3, PLSCR1, PNMA1, PNP, POF1B, POGLUT3, POLE, POLR1F, POLR2E, POTEJ, POU5F1, PPA1, PPIA, PPIB, PPP1R12A, PPP1R21, PPP2CA, PPP2CB, PPP2R1A, PPP2R1B, PPP2R2A, PPP2R2B, PPP2R2D, PPP6R3, PRAF2, PRDM1, PRDM4, PRDX1, PRDX2, PRDX3, PRDX4, PRDX6, PRKAA1, PRKACA, PRKACB, PRKACG, PRKAG1, PRKAR1B, PRKAR2A, PRKAR2B, PRKCA, PRKCE, PRKCSH, PRKD1, PRKDC, PRKG1, PRKG2, PRNP, PROKR1, PRPF39, PRR5-ARHGAP8, PRRC2C, PRSS2, PSAP, PSMA1, PSMA2, PSMA3, PSMA4, PSMA5, PSMA6, PSMA7, PSMA8, PSMB1, PSMB2, PSMB3, PSMB4, PSMB5, PSMB8, PSMC1, PSMC2, PSMC3, PSMC4, PSMC5, PSMC6, PSMD1, PSMD11, PSMD12, PSMD14, PSMD2, PSMD3, PSMD4, PSMD7, PSMD8, PSME2, PTBP1, PTCD1, PTCD3, PTEN, PTGES, PTGES3, PTH1R, PTK2, PTMA, PTPN6, PTTG1, PURB, PVRIG, PWP2, PXDN, PXN, PYGB, PYGL, PYROXD1, PZP, QARS1, QPCT, RAB11A, RAB14, RAB18, RAB27A, RAB32, RAB3B, RAB3GAP2, RAB4A, RAB5A, RAB5B, RAB5C, RAB7A, RAC1, RAC2, RACK1, RAD23B, RAF1, RAI14, RALA, RALY, RAN, RANBP1, RANBP2, RAP2C, RARS1, RASEF, RASL10B, RBBP4, RBM14, RBM39, RCC2, RCN1, RCN2, RDH12, RDH13, RDX, RELA, RELB, REPS1, RFC2, RFC5, RFWD3, RGPD1, RGPD2, RGPD4, RGS13, RHOT1, RICTOR, RIPK1, RIPK2, RIPK3, RND3, RNF139, RNF185, RNF5, RNH1, RP2, RP9, RPL10, RPL10A, RPL11, RPL12, RPL13, RPL14, RPL15, RPL17, RPL18, RPL18A, RPL19, RPL21, RPL23, RPL24, RPL27, RPL27A, RPL28, RPL29, RPL3, RPL30, RPL31, RPL32, RPL34, RPL35, RPL35A, RPL36, RPL37A, RPL38, RPL4, RPL5, RPL6, RPL7, RPL7A, RPL8, RPL9, RPLP0, RPLP1, RPLP2, RPN1, RPN2, RPRD1B, RPS10, RPS11, RPS12, RPS13, RPS14, RPS15, RPS15A, RPS16, RPS17, RPS18, RPS19, RPS2, RPS20, RPS23, RPS25, RPS27, RPS27A, RPS28, RPS29, RPS3, RPS3A, RPS4X, RPS5, RPS6, RPS6KB2, RPS8, RPS9, RPSA, RRBP1, RRM2, RRS1, RTRAF, RUVBL1, RUVBL2, RYK, RYR2, RYR3, S100A10, S100A11, S100A6, S100A7, S100A8, S100A9, SAAL1, SACK1D, SACM1L, SAE1, SAMD3, SAMD4B, SAMHD1, SAR1A, SARAF, SAXO4, SBSN, SCAMP1, SCAMP2, SCN2B, SCNN1A, SCRIB, SDC4, SDHA, SDR9C7, SEC16A, SEC22C, SEC23A, SEC23B, SEC24C, SEC61A1, SEC61A2, SEC61B, SELENOS, SEMA3E, SEPTIN11, SEPTIN6, SEPTIN7, SEPTIN9, SERAC1, SERBP1, SERPINA1, SERPINA3, SERPINA4, SERPINB10, SERPINB12, SERPINC1, SERPIND1, SERPINE1, SERPING1, SERPINH1, SET, SF3B2, SF3B3, SFN, SFPQ, SFXN1, SFXN3, SGK1, SH3BGRL2, SH3BP4, SHC1, SHMT2, SIGMAR1, SIL1, SKIC8, SKP1, SLC10A1, SLC10A6, SLC14A1, SLC16A1, SLC22A12, SLC22A5, SLC25A10, SLC25A11, SLC25A12, SLC25A13, SLC25A24, SLC25A3, SLC25A31, SLC25A5, SLC26A11, SLC26A3, SLC26A6, SLC26A7, SLC26A8, SLC26A9, SLC33A1, SLC35B4, SLC36A1, SLC38A7, SLC44A5, SLC4A4, SLC4A7, SLC4A8, SLC6A1, SLC6A4, SLC7A10, SLC9A2, SLC9A6, SLC9B1, SLIRP, SLITRK2, SMARCC2, SMARCD1, SMC4, SMIM21, SMTN, SMYD1, SMYD3, SNAP23, SNRPA, SNRPN, SNUPN, SNX27, SNX4, SNX9, SOFU1, SORBS3, SORCS1, SORL1, SOX15, SPART, SPATA6L, SPECC1L, SPEF1, SPINK1, SPOUT1, SPRR1B, SPSB3, SPTAN1, SPTBN1, SPTLC1, SPTLC2, SQOR, SQSTM1, SRP14, SRP68, SRRM1, SRRM2, SRSF3, SRSF9, SSBP1, SSH2, SSR1, SSR4, SSTR5, ST6GALNAC1, STAP2, STAU1, STIMATE, STIP1, STK24, STK26, STOML2, STRADA, STRAP, STRBP, STT3A, STUB1, STX1A, STX8, SUCLA2, SUCLG2, SURF4, SVIL, SYNCRIP, SYNE4, SYNM, SYT12, SYVN1, TAB1, TAB2, TAF10, TAFA3, TAGLN, TAGLN2, TANK, TAP1, TAP2, TAPBP, TARDBP, TARS2, TASL, TAX1BP1, TBC1D15, TBC1D9B, TBK1, TBP, TCEA1, TCP1, TCTN3, TECPR1, TECR, TES, TF, TFAP2A, TFEB, TFF2, TFG, TFR2, TGFB1, TGM2, TGM3, TGS1, THADA, THAP1, THAP11, THEM6, THRAP3, THY1, TIAM1, TIAM2, TIMD4, TIMM50, TJP1, TJP2, TJP3, TK1, TKT, TLCD4, TLR3, TM9SF2, TM9SF3, TMED10, TMEM165, TMEM237, TMEM33, TMEM40, TMEM43, TMOD2, TMOD3, TMPRSS6, TMSB4X, TNFRSF1A, TNFRSF1B, TNFSF10, TNPO3, TNRC6B, TNS3, TOM1L2, TONSL, TOP2A, TOR1B, TOR4A, TP53, TP53BP1, TPI1, TPM1, TPM2, TPM3, TPM4, TPR, TRADD, TRAF1, TRAF2, TRAF6, TRAFD1, TRIM16, TRIM21, TRIM27, TRIM28, TRIM29, TRIM32, TRIM5, TRIP12, TRIP13, TRIP6, TRMT1, TRPC3, TSC22D1, TSG101, TSSK6, TTBK2, TTC27, TTI1, TTR, TUBA1C, TUBA4A, TUBA8, TUBAL3, TUBB, TUBB1, TUBB3, TUBB4B, TUBB6, TUBB8, TUBG2, TUFM, TXN, TXNRD2, UACA, UBA1, UBA52, UBAC2, UBB, UBC, UBE2I, UBE2L3, UBE2S, UBE3A, UBE3C, UBQLN4, UBR3, UBR4, UBR5, UBTF, UBXN1, UBXN4, UBXN7, UCHL1, UGDH, UGGT1, ULK3, UNC119, UNC45A, UNC45B, UNC93B1, UPF1, UPK3B, UQCRC1, UQCRC2, USP10, USP19, USP26, USP28, USP9X, VAMP4, VAMP8, VAPA, VAPB, VASN, VAV1, VCL, VCP, VDAC2, VEGFA, VEPH1, VGLL3, VIM, VIPR1, VMP1, VPS28, VPS4A, VPS4B, VTI1B, VTN, WDR5B, WFS1, WRNIP1, WSB1, WWP2, XAGE3, XIAP, XKR8, XPNPEP3, XPO1, XPO4, XPO6, XPOT, XRCC5, XRCC6, YBX1, YES1, YME1L1, YTHDF1, YTHDF2, YTHDF3, YWHAB, YWHAE, YWHAG, YWHAH, YWHAQ, YWHAZ, ZBED2, ZC2HC1B, ZDHHC15, ZFP57, ZFYVE26, ZGRF1, ZNF112, ZNF207, ZNF213, ZNF22, ZNF462, ZNF69, ZNF770, ZUP1, ZW10, ZYG11B

Column: MSB-18-e10629-s001.xlsx-CFTR_Interactors-Prey_Symbol
Caption: suggesting that these differences are not always due to methodological specificities (summarized in Dataset **EV8**)  Dataset EV8  Click here for additional data file
Genes (418): A4GALT, AARSD1, ABCC11, ABRAXAS1, ACCS, ACOT8, ACRV1, ADAMTS1, ADAT1, ADCYAP1, ADRB3, AFMID, AGBL4, AGO3, AHCYL1, AK8, AKR7A3, ALDOC, ALKBH7, ANKRD49, ANKS3, ANTXR2, APOC2, ARFGAP3, ARHGAP8, ARHGEF9, ARMC9, ASIC4, ASPDH, ATOSB, BACH1, BCAS1, BDH2, BEND5, BHLHA15, BICDL2, C19orf38, C1orf162, C7, C8orf33, C9orf43, CAB39L, CABCOCO1, CALHM5, CALM2, CAMKK1, CAMKV, CAP1, CAPZB, CASP1, CASQ2, CBR4, CCDC110, CCDC146, CCDC167, CCDC197, CCDC66, CCDC9, CD22, CD68, CEP55, CFAP47, CFHR5, CGB2, CGB5, CGB8, CGREF1, CHCHD10, CHMP2B, CHRFAM7A, CHRM4, CHRNA7, CHST14, CHST5, CIMIP5, CLCNKB, CLEC10A, CLEC12A, CLEC7A, CLIC1, COASY, COL21A1, COL23A1, COL9A1, COPG1, COX18, CRABP1, CRACR2B, CREB3L1, CSHL1, CUL1, CUTC, CWC22, CYB561D1, CYP4F12, DACH2, DARS2, DAZ3, DAZ4, DDRGK1, DDX19A, DDX20, DEF8, DEFB119, DEGS1, DHX30, DLX6, DNAJB14, DNAJC1, DOCK10, DPF3, DPP7, DQX1, DRG1, DSTN, DUSP7, EDF1, EEIG1, EFCAB11, EGLN3, EIF4E3, EMG1, ENPP5, EPHX1, EPO, ERCC6L, EREG, ERICH5, ERMAP, ETFA, EVL, FAAP100, FABP2, FAM222A, FAM9C, FANCB, FASTKD2, FBXO11, FCGR3A, FCHO1, FGD5, FGL2, FHL2, FKBP6, FKBP7, FMOD, FNIP1, FNTA, GABRG2, GADD45B, GAREM1, GCKR, GCLM, GDAP2, GGA1, GIMAP4, GINM1, GINS3, GNAS, GNAZ, GNB2, GPX1, GSDME, GSTO1, GSTT2, GSTT2B, GTF2F1, HACL1, HAUS4, HDDC3, HEYL, HHIPL2, HINT2, HK1, HMMR, HNMT, HOMER3, HSD17B2, HSPA14, HSPD1, HTATIP2, HTR5A, IGK, IKZF2, IL12RB1, IL13, IL36A, INHBA, INIP, INTU, IQUB, ISOC1, ITM2C, JADE1, KATNAL1, KIF12, KLHDC7B, KLHL18, KLK14, KPNA5, KRT13, KRT31, KRTAP26-1, LCMT1, LGALS14, LGALS2, LGALS9, LIAS, LMBR1L, LMX1B, LPCAT4, LRFN4, LRRC37B, LRRC57, LSP1, LUM, LURAP1L, MAGEB2, MAGEC3, MAN1A1, MAP3K19, MC3R, MCCC2, MCPH1, MED11, MEIOB, MELTF, METTL14, METTL2A, MGAT5B, MGP, MIER2, MORN3, MOS, MPI, MREG, MRPS27, MSH4, MTFR2, MTMR14, MTRES1, MYADM, MYEOV, MYLK2, MYOG, NAA10, NCCRP1, NEU4, NFAM1, NFIL3, NHLH2, NIT2, NOD1, NOP53, NRIP3, NUDT1, OLFM4, OPTN, OR5M8, OSTM1, OTC, OTUD6A, P2RY6, PBDC1, PBX3, PBX4, PCP4L1, PDHA1, PDIA3, PDS5B, PGAP2, PIK3R5, PISD, PLEKHB2, PNMA1, PNP, POGLUT3, POLE, POLR1F, POU5F1, PPP1R21, PRAF2, PRDM1, PRDM4, PROKR1, PRR5-ARHGAP8, PSMD4, PTCD1, PTTG1, PVRIG, PWP2, PYROXD1, RASL10B, RBM14, RDH12, RDH13, RFWD3, RGS13, RND3, RNF139, RPS6KB2, RRS1, SAMD3, SAMD4B, SAXO4, SCAMP1, SCN2B, SDHA, SDR9C7, SEC22C, SEMA3E, SERAC1, SERPINA3, SERPINA4, SERPINB10, SERPIND1, SERPING1, SH3BP4, SHC1, SLC10A1, SLC10A6, SLC14A1, SLC26A11, SLC33A1, SLC35B4, SLC38A7, SLC44A5, SLC7A10, SLC9B1, SLITRK2, SMARCD1, SMIM21, SMYD1, SMYD3, SNRPN, SOFU1, SORBS3, SOX15, SPATA6L, SPEF1, SPSB3, SRP68, ST6GALNAC1, STAP2, STAU1, STIMATE, STK26, STRADA, SYNE4, SYT12, TAFA3, TASL, TBP, TCTN3, TFEB, TFF2, TFG, TFR2, TGFB1, TGS1, THAP11, TIMD4, TK1, TLCD4, TLR3, TMEM237, TMEM40, TMPRSS6, TNFSF10, TONSL, TOR1B, TRAFD1, TRIM16, TRIM27, TRIM32, TRIM5, TRMT1, TSC22D1, TTR, TXNRD2, ULK3, UNC119, UNC45B, UNC93B1, UPK3B, USP10, USP26, USP28, VAMP4, VAPA, VAPB, VASN, VAV1, VDAC2, VEGFA, VEPH1, VPS28, VPS4A, VPS4B, VTI1B, WDR5B, WWP2, XAGE3, XKR8, YTHDF1, ZBED2, ZC2HC1B, ZDHHC15, ZFP57, ZFYVE26, ZGRF1, ZNF112, ZNF213, ZNF22, ZNF462, ZNF69, ZNF770, ZUP1
